Source: Rummagene, which extracts columns of genes from supplementary tables. Genes are given as human symbols even where the study used another organism, and not in the table's order.

Genes (44): CACNB1, ITPR3, CALM2, CALM3, CACNB2, ITGB1, PLCB2, PRKCA, ADCY8, ITGA1, PRKCG, CAMK4, RAF1, PRKACB, PLCB3, PLXNA2, GRIN2D, CAMK2A, RAC2, MAPK3, CACNA1C, GRIA1, GRIN1, GRIA2, HRAS, ITPR2, FYN, GRIN2C, RAC1, MAPK1, CALM1, PLCB1, ADCY1, CAMK2B, CREB1, CAMK2G, CACNB4, ITPR1, CAMK2D, CACNB3, GRIN2A, PLXNA1, ACTN2, ADCY3
Column: v1.xml-Table_3-Gene_ID

Paper: PMC3713637
